Gene lists read by software from the paper's tables and supplementary files (Rummagene). Names were converted to human gene symbols, whatever the organism studied; row order is not kept.

Genes (16): CCNF CENPA SACK1D KIF20A KIF14 MT1E HMMR MID1 CDC20 PIF1 HOXB8 PIMREG LGALS1 PSRC1 TRIM74 AURKA
Column: 1471-2164-12-565.nxml--Gene
Caption: significant differential gene expression was much less marked and predominantly downregulated. At 24 hours **5**  Genes regulated 48 hours following dexamethasone treatmentTRIM74PIF1HOXB8LGALS1CENPAAURKACDC20HMMRMID1MT1EPSRC1C20orf129FAM64AKIF14KIF20ACCNF

Paper: PMC3228854
